Gene lists read by software from the paper's tables and supplementary files (Rummagene). Names were converted to human gene symbols, whatever the organism studied; row order is not kept.

Genes (12): SLC15A3, SLCO3A1, SLC29A2, SLC29A1, SLC47A1, SLC22A9, SLC67A1, SLC29A3, SLC16A2, SLC16A7, SLC19A2, SLC22A5
Column: main.nxml--Symbol
Caption: **Table 4**  Intensity ratios of major SLC transporter proteins in each cell lines using protein intensities in HepG2 as common denominatorsSLC15A3SLC16A2SLC16A7SLC19A2SLC22A18SLC22A5SLC22A9SLC29A1SLC29A2SLC29A3SLC47A1SLCO3A1

Paper: PMC5925393
